Gene lists read by software from the paper's tables and supplementary files (Rummagene). Names were converted to human gene symbols, whatever the organism studied; row order is not kept.

Genes (341): PCNA, ADH6, POR, SAT1, HADHB, ODF2, THSD7A, SULT1E1, RBMS2, GLMN, LARP1B, EXOSC9, EXOSC2, DPP6, H1-2, XPOT, STAT2, PCBP1, FURIN, TRIM47, MCAM, DLX4, IFITM2, DCT, FABP4, TUBB4B, S100P, RPL41, RNF180, DCP2, A1CF, PPP1R8, ANP32A, DUSP1, DDR1, SEC61B, EXOSC5, DGKQ, NUCLEOLIN, TCF3, CREM, NCBP3, KANK1, INPP5D, RFX7, ZNF367, MT1H, CYB5B, ESAM, ID2, PSMB5, CHI3L1, PPP1R12C, NF2, SYNJ1, IL11, HNMT, KLHL42, ELK3, ZFP36L1, ZFX, GDI1, DCP1A, MAZ, NAALADL1, MPDU1, PRKCB, ETS2, ME1, TMPO, EXOSC8, SMPD1, CYP4A11, ICAM1, NME2, DHX9, SMC2, HMGB1, MAPRE1, MYB, MDGA1, FBH1, SPOCK1, SMARCD3, ATP5F1D, NPC2, ZNF148, STC2, HGD, RHOA, TGM2, AFTPH, MBNL3, DSE, RNF141, CLCN3, NET1, DRAM2, SRSF8, GAA, F10, PTGDS, DIS3, CTNND1, THRA, CUL1, TIMP3, ISG15, VMP1, UBTF, IL6, ATP5MC3, GAS6, RAB11A, GALT, RINT1, PDPK1, CLU, MAPKAPK2, ITPR2, BCL2L12, COX6A1, MBD4, ADK, DNAH17, NOS3, SORBS2, ERCC2, CD82, TSEN2, GSTT1, INPP5A, TOP2B, MTDH, CTDSP1, TOB1, CD300C, MAPK4, IGF2, FOS, PCBP2, GTF2IRD1, ALPK2, TYMS, RNF138, ADGRB2, CHDH, AAMDC, SLC2A2, MBTD1, NCOA1, NUCKS1, EIF4G2, AQP1, KAT7, TARS1, FAIM, CALCOCO1, ARID1B, GABPA, ZNF529, GADD45A, RBAK, CSF1, EXOSC3, YWHAB, SCCPDH, RPRD2, IFIT1, SLC25A16, FAM193A, GPRC5A, GRIN1, PFKL, DDX21, FNBP4, CDKN1C, EXOSC7, ZFP36L2, XRN1, FES, PAIP2B, NRAP, AKT1, PYGL, COL4A2, NR4A1, PRDX1, ALDH1A1, NSD2, PAF1, GATA2, CALML4, TIMP1, HMGB2, MAP1LC3B, GNPTG, ELANE, PCMT1, STAT6, ACADS, PLCB4, NEU1, RETSAT, PRKCD, ZFP36, NFKB2, NUCB1, CAPN7, HSPA1A, INO80D, LUC7L2, EPHB3, FGFR4, GLI3, ARHGEF10, BCL2L1, HSPB1, GAK, XBP1, MET, HSPG2, KMT5B, CHMP4B, GGT7, EMP3, ID3, ADSS2, MTCH2, PER1, TIA1, GIT1, VEGFB, MTR, INPPL1, PHF10, LAD1, MGME1, CXCR4, CKS1B, PPIL6, MLXIP, TP53, SCAF11, EXOSC4, MSI2, SLC45A1, TXK, TMSB4X, AGO2, ALAD, NCKAP1, NAP1L1, C7, EXOSC1, EXOSC6, SOS2, ABCD3, OGDH, CACNA2D4, PAN3, TBC1D23, DEGS1, RMC1, BTF3, GRN, MYO9B, ACAP3, ZNF449, USP7, THBS4, SYK, CETN2, POLR2L, GMPS, PLCB2, DNAJA4, MYL4, UBE2V1, CDK6, ACP2, CSDE1, PRKAR2A, ESYT2, CDH11, CDC20, MYH9, IGF2BP1, SBNO1, CKAP2, CYP1B1, SERPINB2, UQCRFS1, RNH1, UQCRQ, KCNS2, OTUD4, BGN, MPP3, CDK5RAP2, FUS, G6PC1, CDK4, CORO7, SESTD1, IRF2, TIMCC, CDK10, PSAP, AFF1, CERS2, CCN2, A2M, MLH1, UBR4, CNKSR1, GRM3, GSTP1, ATP7B, IFI30, TUBA4A, USF2, MT1E, ADIRF, COL6A3, ST3GAL4, NAMPT, ABCC2, ENKD1, FSTL1, EIF4A1, MT2A, ATF4, ST18, KHDRBS1, CDKN1A, HNRNPH1, BDP1, IL23A, TUSC2, ATP5F1B
Column: IID3-12-e70087-s001.docx-0-Supplementary_table_1_butyrate-metabolism-related_genes

Genes (10): SPOCK1, IL11, PTGDS, F10, GAPDH, GATA2, S100P, IGF2BP1, ABCC2, TYMS
Column: IID3-12-e70087-s001.docx-1-Supplementary_table_2_The_PCR_primers

Paper: PMC11621860
